Paper: PMC9835233
Source: Rummagene, which extracts columns of genes from supplementary tables. Genes are given as human symbols even where the study used another organism, and not in the table's order.

Column: 40104_2022_803_MOESM1_ESM.docx-0-Gene_symbol
Caption: of mRNAs encoding for genes of interest. Primer sequences are provided in Additional file **1**  Additional file 1: Table S1. Primer sequences
Genes (16): CYP24A1 S100A9 S100G CYP2R1 TRPV6 FGFR1 ADAM17 YWHAZ VDR B2M FGF23 SLC20A1 FGFR2 ATP2B4 ADAM10 KL

Column: 40104_2022_803_MOESM2_ESM.docx-0-Antibody_1
Caption: Cell-specific immunohistochemical localization was performed for ADAM17, CYP**2**  Additional file 2: Table S2. Antibodies used
Genes (9): S100A12 VDR CYP27B1 CYP2R1 S100A9 FGF23 KL S100G ADAM17
